Paper: PMC8582992
Source: Rummagene, which extracts columns of genes from supplementary tables. Genes are given as human symbols even where the study used another organism, and not in the table's order.

Column: KRNB_18_1877024.nxml--Gene_name
Caption: RNA editing in particular sites of tumour promoting and/or suppressing transcripts have been described (**Table 1**)  RNA editing in transcripts involved in cancer biogenesis or progression, reported in patient samplesCancer progression step: initiation and promotionNEIL1Cancer progression step: cancer survival and proliferationAZIN1Oesophageal squamous cell carcinomaNon-small cell lung cancerBreast cancerColorectal cancerGLI1BLCAPGluR-BCDC14BPTPN6PCA3NF1FLNBRHOQIGFBP7Cancer progression step: progression, metastasisSLC22A3FAKPODXLGABRA3COPADHFRCDK13
Genes (17): CDK13, GLI1, GABRA3, COPA, IGFBP7, NF1, PTPN6, RHOQ, NEIL1, FLNB, BLCAP, PODXL, AZIN1, DHFR, SLC22A3, CDC14B, PTK2
